Paper: PMC13602590
Source: Rummagene, which extracts columns of genes from supplementary tables. Genes are given as human symbols even where the study used another organism, and not in the table's order.

Column: v1.xml-Table_4-Groups
Genes (5): DCLK3, CRX, CPA1, SFTPA1, SRXN1
